Source: Rummagene, which extracts columns of genes from supplementary tables. Genes are given as human symbols even where the study used another organism, and not in the table's order.

Genes (7): CD14 CD19 CD34 ICAM1 NT5E PTPRC THY1
Column: 13287_2019_1394_MOESM2_ESM.docx-0-Antigen
Caption: Cell isolation and characterization were performed as described previously by Kyllönen et al. [3**2**]  Flow cytometry analysis of cell surface markers of hASCs. n=12; *n=4 (DOCX 13 kb)

Paper: PMC6757411
